Paper: PMC3032645
Source: Rummagene, which extracts columns of genes from supplementary tables. Genes are given as human symbols even where the study used another organism, and not in the table's order.

Column: 1755-8794-4-6.nxml--Unnamed_4
Caption: = 0.098 (not shown). There were 63 significant trans-eQTLs (q = 0.05; Additional File **4**)  The most significant associations from trans-eQTL analysis at q = 0.05TNNT3BRPF1C22orf31ACRV1SDR42E1CLIP2CACNA1FNLRP3PPP2R2BCLEC2LTCF12
Genes (15): IFIT2, IFIT3, CPNE6, MMP8, STARD13, IFI44, IFIT1, C21orf58, MX1, SOX11, RFC3, OAS1, ADGRL2, LRTM1, IFI44L

Column: 1755-8794-4-6.nxml--Gene_Symbol
Genes (18): CSMD1, ADGRL2, STARD13, KCNG3, TTC28, PPP2R2B, RNGTT, NAP1L3, ERCC4, CXCL13, CCNG2, DIAPH2, COX7A2L, RPL10L, CPPED1, ALCAM, RFC3, MIS18BP1

Column: 1755-8794-4-6.nxml--SNP_Gene_Symbol
Genes (12): CCDC138, CHRM3, PLXNA4, CPNE4, PCDH15, FSTL5, SGO1, DENND2A, NCAM2, PRDX4, DLG2, ZNF639

Column: 1755-8794-4-6.nxml--mRNA_Gene_Symbol
Genes (11): CLIP2, TNNT3, SDR42E1, ACRV1, BRPF1, PPP2R2B, CACNA1F, C22orf31, CLEC2L, TCF12, NLRP3
